Paper: PMC8841092
Source: Rummagene, which extracts columns of genes from supplementary tables. Genes are given as human symbols even where the study used another organism, and not in the table's order.

Column: 12864_2022_8333_MOESM2_ESM.xlsx-Sheet1-Unnamed_5
Caption: 91% across 303 orthologs. The genome annotation resulted in 20,750 genes and we identified 29,**4**  Additional file 2
Genes (2255): AACS AADAT ABAT ABCA12 ABCA13 ABCA4 ABCA6 ABCB10 ABCB4 ABCC12 ABCC2 ABCC4 ABCC6 ABCD3 ABCD4 ABCG8 ABHD12B ABHD17C ABI3BP ABITRAM ABO ABRA ABTB2 ABTB3 ACADL ACBD3 ACKR3 ACO1 ACOT12 ACOX3 ACOXL ACP3 ACRV1 ACSS3 ACTA1 ACTA2 ACTB ACTG2 ACTL8 ACTN2 ACTR3B ACTR5 ACTRT3 ACVR1 ADAM12 ADAM23 ADAM28 ADAM30 ADAM33 ADAMTS1 ADAMTS12 ADAMTS14 ADAMTS16 ADAMTS17 ADAMTS18 ADAMTS20 ADAMTS3 ADAMTSL2 ADARB1 ADARB2 ADCY5 ADD2 ADGB ADGRB1 ADGRD1 ADGRE2 ADGRF1 ADGRF5 ADRA2C AFAP1 AFM AFP AGBL2 AGGF1 AGO2 AGPAT3 AGPAT5 AGXT AHCYL1 AIP AK7 AKAP13 AKR1B1 AKR1B10 ALDH1A3 ALDH1B1 ALDH1L2 ALDH5A1 ALDH7A1 ALG1 ALG9 ALK ALKAL1 ALLC ALPK2 ALX4 AMDHD1 AMER2 AMOTL2 AMY1A ANAPC1 ANAPC4 ANAPC7 ANGPT2 ANHX ANK2 ANK3 ANKDD1B ANKEF1 ANKH ANKK1 ANKMY2 ANKRD22 ANKRD27 ANKRD29 ANKRD33B ANKRD44 ANKRD55 ANKRD66 ANKS1A ANKS6 ANO4 ANO5 ANTXR1 ANXA10 ANXA13 ANXA3 ANXA4 ANXA8 AOX1 AP1AR AP2A1 AP2M1 APBA2 APLNR APOB APOH APOL2 APOL3 APTX AQP12B AQP4 AQP8 AQP9 AREL1 ARF1 ARFGEF3 ARG1 ARHGAP11A ARHGAP17 ARHGAP21 ARHGAP23 ARHGAP25 ARHGAP32 ARHGAP8 ARHGEF10 ARHGEF10L ARHGEF18 ARHGEF28 ARHGEF4 ARID3B ARL13B ARL5C ARL9 ARMC10 ARPC4 ARPP21 ARRDC4 ARSB ARSJ ART1 ART5 ARV1 ASAH2 ASAP2 ASB2 ASB5 ASF1B ASIC2 ASIC5 ASMT ASPG ATAD5 ATG7 ATMIN ATP10A ATP10B ATP10D ATP11A ATP13A5 ATP1A2 ATP1B3 ATP2A3 ATP2B2 ATP2B4 ATP2C2 ATP5F1A ATP5F1B ATP5ME ATP6AP2 ATP6V0D2 ATP6V1B2 ATP6V1G1 ATP6V1G3 ATP7B ATP8A1 ATP8A2 ATP9A ATXN7L3B AXIN2 AZGP1 B3GALT5 B3GAT2 B4GALNT2 BACE2 BAG1 BAG3 BAHD1 BAK1 BBOX1 BBX BCAR1 BCAS2 BCCIP BCHE BCL2L1 BDKRB2 BECN2 BEST3 BFAR BHMT2 BICC1 BICRAL BIN1 BLK BMP6 BMPR1B BOD1 BOK BORCS8 BPIFB6 BPIFC BRCC3 BRD1 BRD2 BRD3 BRINP1 BST1 BTBD1 BTBD10 BTBD16 BTBD3 BTF3 BTN1A1 BUB1 BZW2 C10orf120 C13orf46 C16orf96 C18orf54 C1GALT1C1 C1QC C1QTNF7 C1QTNF9 C1orf226 C1orf94 C2CD4B C2orf66 C3orf18 C5orf22 C5orf47 C5orf58 C6orf118 C6orf141 C6orf163 C8B C8orf48 C8orf88 C9orf57 C9orf72 CA13 CA2 CA3 CA8 CABS1 CACNA1D CACNA2D1 CACNA2D2 CACNB1 CALB1 CALB2 CALHM1 CALHM4 CAMK1D CAMK1G CAP2 CAPN13 CAPN14 CAPS2 CARMIL1 CARS2 CASP4 CASP6 CAST CATSPERT CAVIN4 CBLN1 CBX3 CBY2 CC2D2A CC2D2B CCBE1 CCDC158 CCDC174 CCDC175 CCDC182 CCDC187 CCDC190 CCDC197 CCDC25 CCDC33 CCDC38 CCDC81 CCDC83 CCDC85C CCDC86 CCDC88C CCL24 CCL27 CCN3 CCN4 CCN5 CCNA1 CCNB2 CCNF CCNL1 CCR1 CD109 CD151 CD163 CD163L1 CD1A CD207 CD36 CD38 CD4 CD46 CD48 CD82 CD83 CD84 CDC25A CDC40 CDC42BPA CDCA7 CDCA7L CDCP1 CDCP2 CDH10 CDH17 CDH23 CDH26 CDH5 CDH7 CDH8 CDH9 CDK18 CDK20 CDK5RAP1 CDK5RAP2 CDKL2 CDV3 CDYL2 CEACAM1 CEACAM18 CELSR1 CEMIP2 CEP162 CEP192 CEP20 CEP41 CERK CERKL CES1 CFAP206 CFAP298 CFAP36 CFAP418 CFAP57 CFAP58 CFAP97 CFAP99 CFI CGA CHAT CHCHD4 CHD5 CHGB CHIA CHL1 CHMP4C CHMP5 CHN2 CHP2 CHRD CHRDL2 CHRNA1 CHRNA3 CIB4 CIBAR1 CILK1 CIMAP1C CKAP4 CKS1B CLCA4 CLDN1 CLDN17 CLDN8 CLEC12B CLEC18A CLEC19A CLEC1A CLEC4A CLEC4G CLEC9A CLIC6 CLMN CLN8 CLRN2 CLRN3 CLSTN2 CLTA CLU CMIP CMKLR1 CMPK2 CMTM7 CNDP1 CNGA3 CNNM2 CNR1 CNST CNTN2 CNTN6 CNTNAP2 CNTNAP3B CNTNAP4 CNTNAP5 CNTRL COBL COG7 COL15A1 COL1A2 COL22A1 COL24A1 COL2A1 COL4A1 COL5A3 COL6A1 COL6A2 COL6A3 COL6A5 COL6A6 COL9A1 COLGALT2 COLQ COMMD2 COMMD8 COMMD9 COPG1 COPRS COQ7 COX11 COX5A COX7A2 CPB1 CPB2 CPD CPE CPNE3 CPXM2 CR2 CRACD CRACR2A CRHR2 CRISP2 CROCC2 CRYGS CSAD CSGALNACT1 CSMD1 CSMD2 CSN1S1 CSN2 CSN3 CSNK1A1 CSNK2B CST8 CTBP1 CTDP1 CTNNBIP1 CTRB1 CTRL CTSC CTSD CTSO CTU1 CTXN3 CWC15 CXCL12 CXCL13 CXCL2 CYFIP1 CYFIP2 CYGB CYLC2 CYP26A1 CYP27C1 CYP2J2 CYP3A4 CYP46A1 CYP7A1 CYSLTR2 CYTH1 D2HGDH DACT2 DAGLA DAO DAPK1 DAZL DBH DCAF4 DCC DCDC2C DCHS2 DCSTAMP DCTN1 DCTN6 DCUN1D3 DDC DDI1 DDO DDR2 DDX1 DDX21 DDX23 DDX4 DECR1 DEFB105A DEFB107A DEFB116 DENND2A DENND3 DEUP1 DGUOK DHCR24 DHX32 DHX35 DHX36 DIP2C DIPK1B DIPK1C DIXDC1 DKK4 DLC1 DLG2 DLGAP2 DMBT1 DMGDH DMTN DNAAF11 DNAH17 DNAH7 DNAH9 DNAI1 DNAI2 DNAJB9 DNAJC12 DNAJC13 DNAJC21 DNAJC30 DNAJC8 DNAL4 DNMT3B DNTT DOC2B DOCK1 DOCK10 DOCK11 DOCK9 DOK7 DOP1B DPF3 DPH3 DPPA2 DPT DPYSL2 DPYSL3 DPYSL5 DRC4 DRG1 DRGX DSC3 DSP DST DSTN DTHD1 DUSP19 DUSP26 DYNAP DZIP1 DZIP3 E2F8 EBAG9 EBF4 ECHDC3 EDN1 EEF1A1 EEF1A2 EEF1B2 EEF1G EEF2KMT EEFSEC EEPD1 EFCC1 EFL1 EFNA5 EFR3A EGF EGFR EGR4 EHD1 EHD3 EHD4 EID1 EIF2AK2 EIF3E EIF3F EIF4A2 EIF5 EIPR1 ELAPOR2 ELAVL2 ELMO1 ELMO2 ELOVL2 ELOVL4 ELOVL5 ELSPBP1 EMC8 EML1 EMX1 EN2 ENAM ENKUR ENOSF1 ENOX1 ENPP1 ENPP3 ENPP7 ENTREP1 EPB41L4B EPB42 EPCIP EPHA3 EPHA4 EPHA5 EPHA6 EPHB2 EPS15L1 EQTN ERAP2 ERCC6 ERFE ERFL ERH ERICH6 ERP27 ESD ESR2 ESRRB ETNPPL EVA1C EWSR1 EXOC1L EXOC2 EXOC6B EXOSC6 EYA4 EZR F13B FA2H FABP3 FAM107B FAM110D FAM114A1 FAM124A FAM135B FAM13A FAM13C FAM163B FAM170B FAM180A FAM181A FAM216B FAM241B FAM24A FAM43B FAM53C FANCM FANK1 FARSB FAT3 FBLN1 FBLN2 FBN2 FBXL7 FBXO15 FBXO16 FBXO30 FBXW2 FCER1A FCGR3A FCN1 FCRL2 FDFT1 FER1L6 FEZ2 FFAR4 FGD3 FGF3 FGF4 FGFBP1 FGFR2 FHIP1A FHL5 FIGLA FLI1 FLRT1 FLT3 FLVCR1 FLYWCH1 FLYWCH2 FMN1 FMN2 FN3K FN3KRP FNDC1 FOLH1 FOXE1 FOXI2 FOXN4 FRA10AC1 FRAS1 FREM3 FRMD4A FRMD6 FRMPD1 FRMPD2 FRRS1L FSCN3 FTH1 FTL FUNDC2 FXN FXYD3 FZD4 GAA GABPA GABRA2 GABRA4 GABRA5 GABRA6 GABRB1 GABRB3 GABRG2 GABRG3 GAD1 GADD45G GADL1 GALNT12 GALNT14 GALNT15 GALNT16 GALNT8 GALNTL6 GALR1 GAPDH GARIN1A GARS1 GAS7 GBP2 GBP3 GBP4 GBX2 GCLC GCM1 GCNT2 GCSH GDA GDPD4 GFM1 GFOD1 GFPT2 GGCT GHRL GINS4 GJD4 GLB1 GLI2 GLIPR1L1 GLP1R GLP2R GLRA1 GLT6D1 GMNC GNA13 GNA14 GNAI1 GNAQ GNAT3 GNB5 GNE GNGT1 GNPAT GOLIM4 GOLPH3 GOLT1A GOSR2 GP5 GPALPP1 GPAT2 GPATCH11 GPBP1L1 GPC1 GPM6A GPR12 GPR141 GPR142 GPR148 GPR149 GPR157 GPR161 GPR17 GPR26 GPR32 GPR37 GPR63 GPR83 GPRC5C GPRIN3 GRAMD2B GRB10 GRB14 GREB1 GRIA1 GRIN2A GRIP2 GRK1 GRK5 GRM4 GRXCR1 GRXCR2 GSDMA GSE1 GSR GSTM1 GSX1 GTF2H2 GTF2IRD1 GTF3C1 GUCY1B1 GUCY2C GYG1 GZMA H1-6 H2AC12 H2BC10 HACL2 HAPLN2 HBE1 HDAC4 HEATR1 HEATR3 HEATR5B HECTD2 HECW2 HEMK2 HEPHL1 HERC2 HEXA HEXD HGFAC HINT1 HK2 HLA-A HLA-DMB HLA-DRB1 HLA-DRB3 HLA-DRB4 HLCS HLF HMCN1 HMGA2 HMGB4 HMGN1 HMGN4 HMX1 HNRNPA1 HNRNPA1L2 HNRNPA2B1 HNRNPA3 HNRNPK HOPX HPCAL1 HPRT1 HS2ST1 HS3ST5 HS3ST6 HS6ST1 HS6ST2 HSBP1 HSD17B13 HSD17B3 HSD17B4 HSF2 HSP90AA1 HSPA4 HTATIP2 HTR1A HTR1E HTR2A HTR3A HTR3C HTRA3 HYKK IAPP IARS1 IBSP ICAM2 ICE1 ICE2 IER5L IFNA5 IFNG IFNGR2 IFNLR1 IFT140 IFT38 IGDCC3 IGF1R IGFBP5 IGSF10 IGSF21 IGSF5 IGSF9B IKBKE IKZF1 IL17A IL17RA IL18RAP IL1R2 IL33R IL36R IL3RA IL9R IMPDH1 ING1 INHBB INMT INO80C INS IP6K3 IPCEF1 IQGAP2 IQSEC1 IRAK3 IRF2 IRF8 IRGC IRX4 ISOC1 ISY1 ITGA1 ITGB4 ITLN2 ITPK1 ITPKB ITPR1 ITPR2 ITPR3 ITPRID2 IYD IZUMO1R JAKMIP2 JAM2 JPH3 JPT2 KALRN KAZN KBTBD11 KBTBD12 KCNC2 KCNG2 KCNJ2 KCNK1 KCNK18 KCNK3 KCNK9 KCNN2 KCNN3 KCNT1 KCNV1 KCP KCTD17 KCTD5 KCTD8 KDM5C KIAA0319 KIAA0319L KIAA1549L KIF12 KIF13A KIF14 KIF16B KIF19 KIF21A KIF25 KIF26A KIF26B KIF3C KIFC1 KIR2DL4 KIRREL3 KLF5 KLHDC7A KLHL29 KLHL36 KLHL42 KLHL6 KLRC1 KLRD1 KNL1 KPNA2 KRR1 KRT18 KRT2 KRT39 KRT72 KRT74 KRT75 KRT76 KRTAP1-1 KRTAP13-2 KRTAP16-1 KRTAP4-11 KRTAP4-2 KSR1 KY L3MBTL3 LAD1 LAMA1 LAMA3 LAMB3 LAMB4 LAMP5 LANCL1 LAPTM4B LAYN LBH LBP LCA5 LCMT1 LCN15 LCN9 LCP1 LDB2 LDHA LDHB LEMD1 LEMD2 LEPROT LGALS3BP LGALS9 LGALS9B LGI2 LHFPL2 LHFPL6 LHPP LHX4 LILRA2 LILRB3 LILRB5 LIMD1 LIPA LIPG LIPK LIPN LIX1 LMCD1 LMF1 LMNB1 LMNTD1 LMO1 LMX1A LMX1B LNPEP LNX1 LONRF2 LOXHD1 LPCAT1 LPIN1 LPIN2 LPL LRAT LRCH1 LRFN2 LRFN3 LRIT3 LRP1B LRP2 LRP5 LRP8 LRPAP1 LRRC1 LRRC2 LRRC4C LRRC55 LRRC74A LRRK1 LRRK2 LRRN2 LRRN4 LSG1 LSM14B LSM3 LSM6 LSMEM1 LTBP2 LTF LUZP2 LY9 LYG1 LYN LYRM9 LYST LYZ LZTFL1 MAB21L4 MACC1 MACIR MAGEL2 MAGI3 MAK MAL MAML1 MAP1LC3B MAP2K3 MAPK1 MAPK4 MAPK8IP3 MAPK9 MARCHF3 MARCHF4 MARCO MARCOL MARK2 MAST4 MAT1A MATN2 MAVS MBD1 MBD3L1 MBIP MCCC2 MCPH1 ME3 MEAK7 MED10 MED4 MED9 MEGF10 MEGF6 MEPE METRNL METTL22 METTL6 MFAP1 MFAP2 MFF MFSD1 MFSD6 MGAM MGAM2 MGAT5B MGP MGRN1 MIA3 MIB1 MICA MILR1 MIMS2 MINDY4B MIS12 MIS18A MITF MIXL1 MKI67 MKRN2OS MKRN3 MLLT1 MLNR MLPH MLYCD MMD MMP12 MOCOS MOCS1 MOGAT1 MORF4L2 MOXD1 MPDZ MPEG1 MPHOSPH6 MPP4 MR1 MRC1 MRGPRD MRGPRG MRO MRPL15 MRPL21 MRPL37 MRPL42 MRPL58 MRPS23 MRPS6 MRPS9 MS4A15 MSH2 MSMO1 MTAP MTERF3 MTFR1L MTHFD2 MTMR12 MTMR2 MTNR1A MTNR1B MTR MTRR MTSS2 MTTP MTUS1 MTUS2 MUC12 MUC19 MUC2 MUSK MX2 MXD1 MXRA5 MYADM MYH11 MYH15 MYH3 MYH9 MYL1 MYL10 MYLK4 MYO10 MYO18A MYO18B MYO1B MYO3B MYO5B MYO7A MYOF MYOM2 MYPN MYRFL MYZAP NAALAD2 NAB1 NACC2 NADSYN1 NAGPA NAV2 NAXD NCF4 NCKAP5 NCOA4 NCOR2 NDC80 NDE1 NDN NDUFA10 NDUFA3 NDUFA9 NDUFAF4 NDUFAF5 NDUFAF7 NDUFS8 NEBL NECAB2 NECTIN1 NEDD4L NEDD9 NEFH NEFL NEK10 NEK2 NELFCD NELL2 NEMP2 NEUROD4 NFAM1 NFASC NFATC1 NFKB1 NFKBIA NFX1 NHEJ1 NIF3L1 NIN NIPSNAP2 NLGN4X NLRC3 NLRC5 NLRP1 NMBR NMRAL1 NMS NMUR2 NNT NODAL NOG NOL8 NPAS2 NPHP3 NPM1 NPS NPSR1 NPY NPY1R NRAP NRG3 NRROS NRSN1 NRXN2 NSG2 NSMAF NSMCE2 NTAQ1 NTM NTSR2 NUAK2 NUCLEOLIN NUDCD1 NUDT16 NUDT5 NUGGC NUP210 NUTM2D NXNL2 NXPE2 NYAP1 OAS1 OBP2A OBP2B ODC1 OGDHL OGFRL1 OGT OLFM1 OLFM3 OLFM4 OLIG1 OMP OPALIN OPCML OPN4 OPRM1 OPTC OR10H3 OR10W1 OR2A14 OR2B3 OR2G6 OR2V1 OR51G2 OR51I2 OR51M1 OR52A5 OR52H1 OR52K1 OR6N1 OR9G1 OR9I1 OSBPL5 OSBPL6 OSGIN2 OSMR OTOF OTOG OTOGL OTOL1 OTOS OTUB1 OTUB2 OVCH1 OXNAD1 OXSM P2RY14 P2RY2 P3H2 P4HA2 PACC1 PADI6 PAEP PAFAH1B3 PAG1 PAH PAK6 PALD1 PALLD PANX1 PAQR5 PARD6B PARM1 PARP1 PATE1 PAX7 PAXIP1 PBK PCBD1 PCBP3 PCDH15 PCDH20 PCDHA7 PCLO PCSK2 PCTP PDCL3 PDE10A PDE1A PDE4DIP PDE5A PDE8B PDIA5 PDK4 PDZRN3 PEG10 PEX1 PEX11G PFKFB3 PFKL PFKP PGA3 PGA4 PGAP6 PGBD5 PGLYRP3 PGLYRP4 PGM1 PGPEP1 PHACTR1 PHB1 PHETA2 PHF2 PHF21B PIK3AP1 PIK3C2B PIK3C2G PIK3R5 PINLYP PINX1 PIP4K2C PITPNA PITPNM2 PKD1L1 PKD1L3 PKHD1 PKIB PKP1 PLA2G2A PLA2G4E PLA2G6 PLAAT2 PLAC1 PLAC8 PLCH1 PLCL1 PLD5 PLEKHA6 PLEKHA7 PLEKHB2 PLEKHH1 PLEKHH2 PLG PLPBP PLPP4 PLPPR1 PLSCR5 PLXDC1 PLXNA2 PLXNA4 PM20D1 PMM2 PNPLA1 PON1 POP4 POSTN POT1 POU2AF3 POU4F2 PPARG PPEF2 PPFIA1 PPFIA2 PPFIBP1 PPIA PPIH PPIP5K2 PPM1H PPP1R14B PPP1R26 PPP1R8 PPP1R9B PPP2R1A PPP2R2C PPP2R5A PPP2R5C PPT1 PRAG1 PRAMEF12 PRAMEF15 PRAMEF5 PRAMEF8 PRDM11 PRDM5 PRDM6 PRDM8 PRDX6 PRKCQ PRKDC PRKG1 PRL PRLHR PRMT2 PROK2 PROM2 PROP1 PRPF38A PRR5 PRRT1B PRSS1 PRSS21 PRSS22 PRSS27 PRSS48 PRSS55 PSAPL1 PSMC6 PSMD6 PSTPIP1 PTCD2 PTCHD3 PTDSS1 PTGDS PTGR3 PTK2B PTPN3 PTPRB PTPRC PTPRE PTPRO PTTG1IP PTX3 PUS7L PVALB PXDC1 PXDN PYCR2 PYGL QTRT2 RAB11FIP3 RAB11FIP4 RAB12 RAB27B RAB2B RAB3C RAB43 RAB4A RAB7B RAC2 RAD54B RALYL RAP1GAP2 RAPGEF3 RAPGEF5 RASAL2 RASGEF1A RASGEF1C RASGRF1 RASGRP1 RASL11A RASSF3 RASSF4 RBBP4 RBFOX3 RBKS RBM11 RBM17 RBM19 RBM42 RBM44 RBM47 RBP1 RBPMS2 RBSN RCAN3 RCBTB1 RCN1 RCN2 RD3 RD3L RECQL REG3G RELCH REXO1 RFC3 RFX4 RGL1 RGS12 RGS7 RGS9 RHD RHOU RHOV RIGI RIIAD1 RIMBP2 RIMKLA RIMS1 RIMS2 RIN3 RIOK2 RIOX2 RIPK2 RIPOR2 RNASE9 RNASEH1 RNASET2 RNF130 RNF133 RNF144A RNF175 RNF187 RNF43 ROR2 RP1L1 RPH3AL RPL10 RPL10A RPL10L RPL12 RPL17 RPL19 RPL21 RPL23 RPL23A RPL26 RPL29 RPL3 RPL30 RPL31 RPL36 RPL37A RPL4 RPL6 RPL7 RPLP1 RPS12 RPS14 RPS15 RPS15A RPS2 RPS23 RPS24 RPS3 RPS3A RPS4X RPS6 RPS6KA1 RPS7 RPSA RRAGC RRH RRP1 RRP15 RRS1 RSL24D1 RSPO3 RSPO4 RSRC1 RTL1 RTP2 RTP4 RTP5 RTRAF RUBCNL RUNX1T1 RUVBL1 RXFP1 RXRG RXYLT1 RYBP RYR2 RYR3 S100A4 SACK1B SALL1 SALL3 SAMM50 SARAF SARDH SBDS SCARA3 SCCPDH SCG2 SCGB3A2 SCN10A SCN1A SCN2A SCN3B SCN5A SCN7A SCRN1 SCTR SCUBE1 SCUBE2 SDCBP SDK2 SEC13 SEC14L5 SEC61G SEL1L3 SELENOF SELENOW SEMA3E SEMA4D SEMA4F SENP8 SEPTIN2 SEPTIN3 SERPINA11 SERPINA12 SERPINA3 SERPINA4 SERPINE2 SETD4 SETD7 SETMAR SEZ6 SEZ6L SFMBT2 SFRP1 SFT2D2 SFTPD SGK1 SGPP2 SGSM1 SH2D4A SH3BGRL2 SH3BP4 SH3BP5 SH3RF1 SH3RF2 SH3TC1 SH3TC2 SHISA2 SHISA3 SHISAL1 SHQ1 SHROOM3 SI SIPA1L2 SIRT5 SKOR2 SKP2 SLAMF6 SLAMF7 SLAMF9 SLC12A3 SLC12A5 SLC13A1 SLC13A4 SLC14A1 SLC14A2 SLC15A3 SLC16A14 SLC17A8 SLC18A1 SLC18A2 SLC18B1 SLC1A7 SLC22A11 SLC22A14 SLC22A15 SLC22A2 SLC22A23 SLC24A3 SLC25A29 SLC25A32 SLC25A4 SLC26A5 SLC26A7 SLC26A9 SLC27A6 SLC2A2 SLC30A9 SLC31A2 SLC33A1 SLC34A2 SLC35B3 SLC35H1 SLC36A4 SLC37A1 SLC38A10 SLC38A2 SLC38A4 SLC38A8 SLC39A11 SLC39A13 SLC40A1 SLC43A3 SLC44A5 SLC45A3 SLC46A3 SLC47A2 SLC4A5 SLC52A3 SLC5A11 SLC5A12 SLC5A2 SLC5A9 SLC60A1 SLC68A1 SLC6A1 SLC6A15 SLC6A2 SLC6A20 SLC6A3 SLC6A4 SLC6A5 SLC6A6 SLC6A9 SLC71A2 SLC7A1 SLC7A13 SLC7A2 SLC7A3 SLCO2B1 SLFN13 SLIT1 SLIT2 SLIT3 SLX9 SMAD1 SMAP2 SMARCA4 SMARCE1 SMC2 SMG5 SMIM10L1 SMIM13 SMIM20 SMLR1 SNAP25 SNCAIP SNRNP200 SNTG2 SNX16 SNX19 SNX2 SNX24 SNX25 SNX29 SOCS6 SOD2 SORCS2 SORD SOX13 SOX17 SOX7 SOX8 SPACA3 SPACA7 SPACA9 SPAG17 SPARCL1 SPAST SPATA16 SPATA19 SPATA22 SPATA31F1 SPCS3 SPINK5 SPINK7 SPINT2 SPINT3 SPMIP10 SPTBN5 SQOR SRC SRGAP1 SRGN SRP54 SRSF1 SS18L1 SST SSTR5 SSUH2 ST18 ST3GAL3 ST3GAL6 ST6GALNAC6 ST8SIA2 ST8SIA5 STAB2 STAMBP STAT1 STC2 STEAP3 STK10 STK32A STK35 STK4 STMN2 STOX2 STPG1 STRN STX7 STX8 SUCLG1 SULT1C2 SULT4A1 SVEP1 SVIL SYBU SYCE1L SYCP2L SYF2 SYK SYNDIG1L SYNE1 SYNJ2 SYT1 SYT13 SYTL2 SYTL3 TAAR2 TAAR6 TACC2 TADA2B TAF11 TAF5L TALDO1 TAMM41 TARS1 TAS1R2 TAS2R39 TAS2R40 TAS2R5 TAT TATDN2 TATDN3 TBC1D1 TBC1D16 TBC1D30 TBC1D31 TBC1D32 TBC1D4 TBC1D9 TBC1D9B TBK1 TCEA3 TCF7L2 TCIRG1 TDO2 TDRD15 TDRD6 TEAD4 TEDDM1 TEKT3 TEKT4 TENM3 TESK2 TESPA1 TET2 TEX13C TEX29 TEX35 TEX36 TEX46 TEX48 TF TFB2M TFCP2L1 TFF1 TFIP11 TGFA TGFBI TGM3 TGM6 THBS2 THEM5 THSD4 TIAM2 TIMD4 TIMM17B TIMP4 TIPIN TLE5 TLL2 TLN2 TLR2 TLR4 TLR6 TMC1 TMCC2 TMED2 TMEM100 TMEM108 TMEM127 TMEM130 TMEM131L TMEM132B TMEM135 TMEM14C TMEM170B TMEM171 TMEM179 TMEM207 TMEM209 TMEM245 TMEM252 TMEM255B TMEM273 TMEM35B TMEM37 TMEM63C TMEM68 TMEM72 TMEM98 TMPRSS11A TMPRSS11B TMPRSS15 TMPRSS2 TMPRSS4 TMPRSS5 TMPRSS6 TMTC2 TMX3 TNS3 TNS4 TOM1L1 TOMM34 TOMM70 TOP2A TOX2 TP53I11 TPM1 TPSB2 TPTE TRAF5 TRAM1L1 TRANK1 TREML2 TREML4 TRH TRHR TRIM26 TRIM29 TRIM36 TRIM43 TRIM43B TRIM45 TRIM5 TRIM64 TRIM64C TRIM77 TRIM9 TRIML1 TRIO TRMO TRMT44 TRMT9B TRPA1 TRPC3 TRPC6 TRPM8 TSC22D1 TSEN2 TSHZ1 TSLIG3A TSN TSNARE1 TSPAN14 TSPAN18 TSPAN5 TSPOAP1 TTC12 TTC21B TTC33 TTC6 TTC8 TTF2 TTLL1 TTLL6 TTLL7 TTN TTR TUB TUBB2B TUFT1 TXNDC11 TXNL4B TYRO3 TYW1 U2AF2 UBE2D1 UBE2D3 UBE2D4 UBE2J1 UBE2Q1 UBE2QL1 UBE3B UCHL5 UCP1 UFL1 UGGT1 UGGT2 UGT1A3 UGT2A3 UGT8 ULK2 UNC5A UNC5B UNC93A UPK1B UPK3A UPP1 UQCRB URB1 UROS USH1C USH2A USO1 USP21 USP31 USP6NL UTP3 UTRN UTS2B VAV2 VAX2 VCAM1 VDAC3 VEGFC VGLL4 VIPR1 VIPR2 VIT VRK1 VSTM2B VTCN1 VTI1B VWA5A VWA5B1 VWF VXN WASF3 WASHC4 WDR1 WDR11 WDR31 WDR4 WDR46 WDR59 WDR75 WDR86 WEE2 WFDC5 WIF1 WIPF3 WLS WNK2 WNT7B WNT9A WSB1 WT1 WTAP WWC2 XDH XKR5 XKR6 XRCC5 XYLT1 YIPF7 YKT6 YY1 ZAP70 ZBTB35 ZBTB40 ZC3H12C ZC3H7A ZCCHC2 ZDHHC2 ZDHHC3 ZFAT ZFP91 ZFPM1 ZFYVE28 ZG16B ZNF106 ZNF182 ZNF184 ZNF211 ZNF215 ZNF233 ZNF235 ZNF350 ZNF362 ZNF394 ZNF407 ZNF473 ZNF484 ZNF500 ZNF518B ZNF532 ZNF593 ZNF594 ZNF605 ZNF621 ZNF667 ZNF71 ZNF772 ZNF782 ZNF804A ZNF804B ZP4 ZSCAN20 ZSCAN30

Column: 12864_2022_8333_MOESM3_ESM.xlsx-Sheet1-Unnamed_5
Caption: The total reads generated from resequencing are observed in Table S 2 (BioProject ID PRJNA**5**)  Additional file 3
Genes (819): A3GALT2 ABCA13 ABCC4 ABCC9 ABHD17C ABHD2 ABHD3 ABLIM1 ABO ACER2 ACKR1 ACLY ACP3 ACSS3 ACTA2 ACTB ACTR2 ADAM21 ADAM23 ADAMDEC1 ADAMTS16 ADAMTS17 ADAMTS7 ADARB2 ADCY1 ADCY10 ADCYAP1R1 ADGRE2 ADORA1 AFAP1 AKAP1 AKR1B1 ALPK2 AMPD2 ANAPC16 ANHX ANK2 ANKMY2 ANKRD28 ANO4 ANXA2 AOX1 AP1M1 AP2B1 AP4S1 APBA1 APCS APOL3 AQP8 AQR ARHGAP25 ARHGEF10 ARHGEF10L ARL6IP1 ARMH4 ARSB ART1 ART5 ASAP1 ASB1 ASB2 ASB5 ASNS ASTN2 ATP11A ATP5F1A ATP5F1B ATP5MC1 ATP6AP2 ATP6V0D2 ATP6V1C1 ATP8A1 ATP9A ATXN7L3B AXIN1 B3GALNT1 BACH2 BAG1 BANF2 BBOX1 BCL2L1 BCR BDP1 BET1 BMP10 BMS1 BPIFC BRD2 BST2 BTN1A1 C10orf120 C10orf90 C1QTNF1 C6orf118 C8B C9orf152 C9orf72 CA3 CABYR CACHD1 CACNA1I CACNA2D4 CACNG5 CALHM4 CALR CAPN8 CAPS2 CASP4 CAST CBY2 CCDC152 CCDC33 CCDC85C CCDC88C CCNE1 CCT6B CD163 CD163L1 CD247 CD46 CD55 CD84 CDC50A CDH10 CDH18 CDH7 CDYL2 CEP295 CEP350 CFAP298 CFAP300 CFAP43 CGNL1 CHD2 CHIA CHMP4C CHN1 CHRD CHRDL2 CHRNB3 CIMIP2C CKS1B CLCA1 CLEC3A CLSTN2 CMPK2 CNGA3 CNOT12 CNTN4 CNTNAP5 COBL COG2 COL10A1 COL12A1 COL17A1 COL22A1 COL6A6 COLGALT1 COLQ COX8C CPAMD8 CPD CPE CPO CPS1 CPXM2 CPZ CRACR2A CRB1 CREB5 CRISP2 CRYBB1 CRYBG3 CRYGD CSGALNACT1 CSMD1 CSN3 CST8 CTH CTNNBIP1 CTSC CTSO CXCL12 CYP46A1 D2HGDH DAB2 DARS2 DAZL DBH DCC DCHS2 DCP2 DCTN1 DDAH1 DDX1 DDX21 DENND11 DEUP1 DHX32 DHX38 DLAT DLGAP2 DMBT1 DNMT3B DOCK1 DOCK5 DOCK8 DOCK9 DOP1B DPF3 DPM3 DPT DRD1 DSE DSG1 DST DSTN DUSP16 DUSP23 DUSP26 DYNLL1 DZIP1 DZIP1L ECE1 EDARADD EFHB EGFR EHD3 EIF3E EIF4B EIF5 ELAC2 ELF1 ELOVL2 EML6 ENPP3 ENPP6 EPHA5 EPM2A EPYC ERI1 ERICH6B ESM1 ESRRB EXOC3L4 F2RL1 FABP2 FAM114A1 FAM117B FAM135B FAM221A FAM24A FAM32A FAM81B FARP2 FAT1 FAT3 FBLN2 FBXO27 FBXO5 FCER1A FCN1 FCRL6 FER1L6 FERD3L FERRY3 FGF3 FGFBP1 FHIP1A FIGLA FILIP1 FLI1 FLVCR1 FLVCR2 FMN2 FMNL2 FRMD5 FSTL4 FTH1 GABRA2 GABRA5 GABRA6 GABRG3 GABRP GADL1 GALNT14 GALNT15 GALR1 GARIN4 GASK1A GBP2 GBP4 GKN1 GLIPR1L1 GLOD4 GLRX GLT6D1 GLUL GNA13 GNA14 GNB4 GNRH1 GOLT1A GPM6A GPR141 GPR26 GRB10 GRIK3 GRM4 GRXCR1 GSTO2 GTF3C3 GYPC H6PD HACL1 HAP1 HAUS8 HAVCR1 HBE1 HDAC11 HDAC2 HDAC4 HEPACAM2 HERPUD2 HKDC1 HLA-DQA1 HLA-DRB3 HLA-DRB4 HLA-G HMGB4 HMGN1 HNRNPF HNRNPUL1 HPS1 HS1BP3 HS6ST3 HSD17B3 HTR1A HTR3A HTRA3 IFNA5 IFNAR1 IFNGR1 IFTAP IGDCC3 IGF1 IGF1R IL1R2 IL20RA IL9R IMPG2 INHBB INSC IRF2 ISCU ITGA1 ITGAV ITLN2 ITPRID1 JAKMIP2 KATNAL2 KCNC1 KCNE2 KCNIP2 KCNK1 KCNMB3 KCNN2 KCNQ3 KCNS3 KCTD8 KDM5C KIAA1549L KIAA1614 KIAA1671 KIF13B KIF25 KIF26A KIF3C KIR2DL4 KIRREL1 KITLG KLHL14 KLHL36 KLRD1 KPNA2 KRR1 KRT74 KSR1 LAMA1 LCN1 LCN6 LCN9 LDLRAD3 LEMD2 LGALSL LGSN LHFPL6 LHX9 LMAN1 LMF1 LMO2 LMO4 LNPEP LONRF2 LOXHD1 LPL LRFN2 LRP12 LRP1B LRP8 LRRC1 LRRC10 LRRC70 LRRC74A LRRN2 LRRN4 LSM14B LSM6 LTBP2 MAK MAN1C1 MAP2K6 MAP3K5 MAP4K4 MAP9 MAPK8IP1 MAPK8IP3 MAPKAPK2 MARCO MARK3 MAST4 MBIP MCIDAS MCUR1 MEAK7 MFAP2 MFHAS1 MGME1 MIA3 MINK1 MIOS MLPH MMD MOK MORF4L1 MPHOSPH6 MRGPRF MRPL44 MRPS9 MTAP MTCL3 MTERF1 MTRR MTSS1 MUSK MVB12A MYADM MYF5 MYL1 MYL12B MYLK3 MYO10 MYO18B MYO1B MYO5A MYO5B MYOM2 NAP1L1 NAT10 NAV2 NCF1 NCF4 NDST4 NDUFA10 NDUFA3 NEB NECAB2 NEFL NEFM NFASC NFKBIA NLGN1 NLN NOSTRIN NPM1 NSG1 NT5DC1 NTM NTNG1 NUCLEOLIN NUDT16 NWD1 NXPH1 OBSCN ODAM ODF2L OGDHL OLFM1 OLFM3 OLIG1 OLIG2 ONECUT2 OPCML OR10C1 OR10W1 OR51A7 OR51G1 OR51I2 OR51V1 OR52K1 OR9G1 OR9I1 OSBPL3 OTOGL OTOS OTUD6B OVGP1 OXGR1 OXNAD1 OXSM PABPN1 PAG1 PALMD PAMR1 PAQR8 PARVG PCDH20 PCDHA7 PCSK2 PCTP PDE10A PDE1C PDE5A PDGFC PDGFRA PDIA5 PDLIM3 PEPD PF4 PFKL PGA4 PGA5 PGBD5 PGK2 PHF2 PIGN PKD1L1 PKD1L3 PKIG PLA2G2A PLCG2 PLCH1 PLCL1 PLEKHA6 PLXDC1 PLXNA2 PLXNA4 PNLIPRP2 POLK PPFIA1 PPP1R26 PPP1R3G PRAMEF15 PRAMEF8 PREX1 PRKAG2 PRKDC PROK1 PROM1 PRR15L PRR5L PRSS55 PSAPL1 PTF1A PTGR3 PXDC1 RAB11FIP3 RAB11FIP4 RAB17 RAB4A RAB7B RAC2 RAD54B RASGEF1A RASGRF1 RASSF3 RASSF4 RASSF9 RBBP4 RBFOX1 RBFOX3 RBM11 RBM19 RBM42 RBM6 RBM7 RCAN1 RCAN3 RCBTB1 RCC1L RFX4 RGL1 RGMA RGS17 RGS7 RHOT1 RHOU RIMS1 RIMS2 RIN3 RIPK2 RNASEH1 RNF144A RNF17 ROPN1L ROR2 RPL10 RPL10A RPL17 RPL3 RPL36 RPL4 RPL5 RPL7 RPLP1 RPS12 RPS15 RPS15A RPS2 RRAGD RRP15 RSPH10B RTL1 RTP2 RXFP1 SACK1D SAMM50 SARDH SAXO1 SAXO6 SCARB2 SCG2 SCIN SCNN1B SEC16B SEC24C SEPTIN2 SERINC3 SERPINA3 SERPINB10 SERPINB8 SESTD1 SFTPD SH2D4A SH3BP5 SH3RF1 SIM1 SIRAL2 SIRPB1 SIRPD SLC13A5 SLC14A1 SLC14A2 SLC18A1 SLC18A2 SLC18B1 SLC22A23 SLC24A3 SLC35D3 SLC37A3 SLC38A8 SLC46A3 SLC5A9 SLC6A1 SLC6A15 SLC6A20 SLC6A9 SLC71A2 SLC7A13 SLC7A3 SLITRK1 SLITRK6 SLN SMIM20 SNTG2 SNX19 SNX25 SNX29 SORCS2 SPACA3 SPAM1 SPATA31F1 SPCS3 SPG21 SPINT3 SRGAP1 ST6GAL2 ST6GALNAC1 ST6GALNAC6 STAB2 STAT1 STEAP1 STK4 STN1 STRADB STX7 STYXL2 SUCLG1 SYBU SYK SYT10 SYT15 TAAR2 TAF11 TAF5L TALDO1 TAPT1 TBC1D1 TBC1D32 TBC1D8 TBCE TBX2 TCIM TDRD5 TEAD4 TECTB TEKT4 TESC TEX46 TFB2M TFCP2L1 TFPI2 TG THBS4 TIAM1 TIAM2 TIFAB TIMCC TIMM17B TLR4 TM4SF4 TMA7 TMEM130 TMEM135 TMEM144 TMEM207 TMEM225 TMEM72 TNC TNFRSF10A TNFRSF11A TNS3 TOMM70 TP53I11 TPCN1 TPCN2 TPSB2 TPT1 TRAM1L1 TRIM5 TRIM64 TRIM64C TRIM67 TRIM77 TRMT10B TRMT9B TRPC4 TRPC6 TRPM3 TSEN2 TSPYL1 TTLL7 TTN TTPAL TTYH2 TWIST1 TWIST2 U2AF2 UGT2B4 UNC13C UPF1 URB1 URGCP USH1C USP13 USP18 USP53 VAMP4 VASH2 VAV2 VDAC3 VIM VIP VPS26C VPS45 VPS50 VWA5B1 VWF WDFY1 WDR4 WDR75 WFDC1 WIPF3 WNK2 WNT3 WWC2 WWOX YES1 ZBTB42 ZCCHC14 ZFP64 ZNF239 ZNF365 ZNF408 ZNF462 ZNF484 ZNF532 ZNF804B ZP4

Column: 12864_2022_Article_8333.nxml--Gene
Caption: The total reads generated from resequencing are observed in Table S **2**  The top 10 outlier window positions from the body trait analysis based on corrected p-values that were within 25 kb of genes or regulatory regions up/downstream. The closest gene is listed for each window. Functions of each gene are abbreviated from RefSeq/UniprotFLVCR2SLC7A3KRR1CD163KIF3CDOCK1SYKTRDV1RNASEH1
Genes (8): CD163 DOCK1 FLVCR2 KIF3C KRR1 RNASEH1 SLC7A3 SYK
